Source: Rummagene, which extracts columns of genes from supplementary tables. Genes are given as human symbols even where the study used another organism, and not in the table's order.

Genes (17): AGT, AVP, AVPR1A, AVPR1B, AVPR2, CRH, CRHR1, CYP11B1, CYP11B2, FKBP5, GAPDH, HPRT1, MC2R, NR3C2, POMC, REN, TBP
Column: cvac160_supplementary_data.pdf-0-Protein
Caption: See **Supplementary material online**  Click here for additional data file

Paper: PMC10325699
